Paper: PMC4588561 (part 1 of 4)
Gene lists read by software from the paper's tables and supplementary files (Rummagene). Names were converted to human gene symbols, whatever the organism studied; row order is not kept.

Column: srep14736-s3.xls-HFI_Unique-gene_symbol
Caption: Supplementary Table 4
Genes (148): ABL2 ACVR1C ADCK1 ALK ANKK1 ATM AURKA AURKC BLK BRCA1 BRCA2 CAMKK1 CCNE1 CDC42BPG CDC6 CDC7 CDH1 CDK11A CDK13 CDK15 CDK2 CDK6 CDK7 CHEK2 CHUK CIT COL1A1 COQ8A CSF1R CSNK1A1L CSNK1G3 DAPK3 DDR2 DGKG DSTYK DYRK3 DYRK4 EIF2AK4 EPHA2 EPHA4 EPHA6 EPHA8 EPHB1 EPHB3 ERBB2 ERN1 ESR2 FER FGFR1 FGFR4 FLT1 FLT3 FRK GAB1 GRK1 GRK5 GRK7 GUCY2D GUCY2F HCK HIPK3 IDH1 IGF1R IKBKB INSR IP6K3 IRAK4 ITK JAK3 KALRN KDR KIT LCK LIMK1 LIMK2 LRRK1 LRRK2 MAP2K3 MAP3K5 MAP4K2 MAP4K5 MAPK10 MAPK4 MARK2 MERTK MET MLH1 MOS MST1R MTOR MUSK MYLK MYO3A NEK4 NF1 NFKBIA NPR1 NTRK1 NTRK3 NUAK2 OBSCN OXSR1 PAK5 PAK6 PASK PDGFRA PDK4 PIK3C2A PIK3C2B PIK3CA PIP4K2C PKN1 PKN3 PLK3 PRKCB PRKCG PRKD1 PSKH2 PTEN PTK2 PTK7 RIOK2 RIPK2 RNF220 ROS1 RPS6KA2 RPS6KB1 SCYL2 SPEG STK17A STK26 STK3 STK39 STKLD1 TAF1 TAOK1 TESK2 TGFBR2 TLK1 TNK2 TP53 TRPM6 TRPM7 TRRAP TSSK4 TTN USP28 VRK3

Column: srep14736.nxml--Gene
Caption: response to neoadjuvant therapy and by histologic grade are summarized in Tables 3 and **4**  High functional impact gene variant frequencies by histologic gradeSCYL2TRPM7PKN1DSTYKMYO3AGAB1RIOK2MTORPRKD1ADCK1
Genes (10): ADCK1 DSTYK GAB1 MTOR MYO3A PKN1 PRKD1 RIOK2 SCYL2 TRPM7

Column: srep14736-s2.xls-314-gene_symbol
Caption: Supplementary Table 3
Genes (79): ALK ALPK1 ALPK2 APC ATM ATR AURKA AURKB BMPR1A BRDT BUB1B CAMKK2 CDC42BPA CHUK CSNK1A1L DAPK1 DSTYK EEF2K EIF2AK3 EIF2AK4 EPHA1 EPHA3 FGFR1 FGFR4 GAB1 GUCY2C GUCY2F IRAK2 ITPKB KDR KIT LIMK2 MAP2K3 MAP3K1 MAP3K14 MAP3K20 MAP3K4 MARK3 MAST2 MERTK MST1R MUSK MYLK MYO3A MYO3B NEK10 NEK11 NEK2 NEK9 NRK OBSCN OXSR1 PAK6 PIK3C2G PIKFYVE PIP4K2A PRKCA PRKD2 PRKDC PSKH2 ROCK2 ROR2 RPS6KA2 RPS6KL1 SCYL3 STK17A STK31 STK36 STK4 STKLD1 STYK1 TAOK3 TBCK TEK TEX14 TNK1 TTN ULK4 WNK1

Column: srep14736-s2.xls-314-kss_id
Caption: Supplementary Table 3
Genes (54): ALK ATM ATR AURKB BMPR1A BRDT BUB1B DAPK1 EIF2AK3 EIF2AK4 FGFR1 FGFR4 GUCY2C GUCY2F IRAK2 KDR KIT LIMK2 MAP2K3 MAP3K1 MAP3K20 MAP3K4 MARK3 MAST2 MERTK MOK MST1 MST1R MUSK MYLK MYO3A MYO3B NEK10 NEK11 NEK2 NEK9 OSR1 PAK6 PKD2 PRKDC PSKH2 ROCK2 ROR2 RPS6KA1 RPS6KL1 SCYL3 STK17A STKLD1 STYK1 TBCK TEK TEX14 TNK1 ULK4

Column: srep14736-s2.xls-333-gene_symbol
Caption: Supplementary Table 3
Genes (93): ADCK1 ALK ALPK1 ALPK2 ATM ATR AURKA AURKB AXL BRCA1 BRCA2 BRDT BUB1B CDC42BPA CDC6 CDK15 CDKL1 CHD3 CHUK DAPK1 DDR1 DGKG EIF2AK3 EIF2AK4 EPHA2 EPHA5 EPHB3 EPHB4 FER FGFR4 FLT3 GAB1 GATA3 GRK4 GRK5 GUCY2C GUCY2F HASPIN HUNK IDH1 IRAK1 IRAK2 IRS4 ITPKB LMTK2 LRRK2 MAP3K1 MAP3K15 MAP3K19 MAP3K4 MAPK15 MARK3 MAST2 MINK1 MLH1 MST1R MYLK MYO3A MYO3B NEK1 NEK4 NEK9 NF1 OBSCN PASK PBK PIK3R3 PIKFYVE PRKD3 PTK2B PXK ROCK2 ROR1 RPS6KA2 SBK2 SCYL3 SIK3 SLK STK17A STK31 STK36 STK4 TBCK TEK TEX14 TRIM33 TRPM7 TTBK2 TTN TXK ULK4 USP28 WNK1

Column: srep14736-s2.xls-333-kss_id
Caption: Supplementary Table 3
Genes (57): ADCK1 ALK ATM ATR AURKB AXL BRDT BUB1B CDK15 CDKL1 DAPK1 DDR1 EIF2AK3 EIF2AK4 FER FGFR4 FLT3 GRK4 GRK5 GUCY2C GUCY2F HUNK IRAK1 IRAK2 LMTK2 LRRK2 MAP3K1 MAP3K4 MAP3K7 MAP3K8 MARK3 MAST2 MINK1 MST1 MST1R MYLK MYO3A MYO3B NEK1 NEK4 NEK9 PASK PBK PTK2B ROCK2 ROR1 RPS6KA1 SCYL3 SIK3 SLK STK17A TBCK TEK TEX14 TTBK2 TXK ULK4

Column: srep14736-s2.xls-434-gene_symbol
Caption: Supplementary Table 3
Genes (80): ALK ALPK1 ALPK2 ANKK1 APC ATM ATR AURKA AXL BMPR1A BRCA1 BRCA2 BRDT CAMK1G CCND3 CDC42BPA CDKL1 CDKL5 CHUK COL1A1 DGKG DSTYK DYRK3 EEF2K EIF2AK3 EIF2AK4 EPHA1 EPHA5 FGFR4 FLT3 FRK GRK3 GRK4 GUCY2C GUCY2F IDH1 IRAK2 IRAK3 IRS4 ITPKB ITPKC LRRK2 MAP3K1 MAP3K20 MARK3 MAST2 MELK MST1R MYLK MYO3A MYO3B NEK11 NEK4 NEK9 NRK OBSCN PIKFYVE PRKCA RNASEL ROCK2 ROR1 ROR2 RPS6KA2 RPS6KL1 SBK2 SCYL2 SCYL3 SLK STK17A TBCK TEK TEX14 TNK1 TRIM33 TRPM7 TTN TXK ULK3 ULK4 WNK1

Column: srep14736-s2.xls-434-kss_id
Caption: Supplementary Table 3
Genes (50): ALK ATM ATR AXL BMPR1A BRDT CDKL1 CDKL5 DYRK3 EIF2AK3 EIF2AK4 FGFR4 FLT3 FRK GRK3 GRK4 GUCY2C GUCY2F IRAK2 IRAK3 LRRK2 MAP3K1 MAP3K20 MARK3 MAST2 MELK MOK MST1R MYLK MYO3A MYO3B NEK11 NEK4 NEK9 ROCK2 ROR1 ROR2 RPS6KA1 RPS6KL1 SCYL2 SCYL3 SLK STK17A TBCK TEK TEX14 TNK1 TXK ULK3 ULK4

Column: srep14736-s2.xls-482-gene_symbol
Caption: Supplementary Table 3
Genes (91): ALK ALPK1 ALPK2 ANKK1 APC ATM ATR AURKA AXL BRCA1 BRCA2 BRDT CCND3 CDC42BPA CDKL1 CHUK CIT COL1A1 DAPK1 DGKG DSTYK DYRK3 EEF2K EIF2AK3 EIF2AK4 EPHA1 FGFR4 FLT3 GRK4 GUCY2C GUCY2F IKBKE INPP4A IRAK2 IRS4 ITPKB KDR LMTK2 LRRK2 MAP2K3 MAP3K15 MAP3K20 MAP3K4 MARK3 MAST2 MERTK MST1R MYLK MYLK3 MYLK4 MYO3A MYO3B NEK10 NEK11 NEK4 NEK9 OBSCN OXSR1 PASK PDGFRA PEAK1 PIK3R3 PIKFYVE PINK1 PLK4 PRAG1 PRKCA PRKD2 PRKDC RIOK2 ROCK2 ROR1 ROR2 RPS6KA2 SCYL3 SRPK1 STK31 STK32B STK36 STYK1 TBCK TEK TEX14 TNK1 TP53 TRIM33 TRPM6 TTN ULK3 ULK4 WNK1

Column: srep14736-s2.xls-482-kss_id
Caption: Supplementary Table 3
Genes (60): ALK ATM ATR AXL BRDT CDKL1 CIT DAPK1 DYRK3 EIF2AK3 EIF2AK4 FGFR4 FLT3 GRK4 GUCY2C GUCY2F IRAK2 KDR LMTK2 LRRK2 MAP2K3 MAP3K20 MAP3K21 MAP3K4 MAP3K7 MARK3 MAST2 MERTK MOK MST1R MYLK MYLK3 MYLK4 MYO3A MYO3B NEK10 NEK11 NEK4 NEK9 OSR1 PASK PINK1 PKD2 PLK4 PRKDC RIOK2 ROCK2 ROR1 ROR2 RPS6KA1 SCYL3 SRPK1 STK32B STYK1 TBCK TEK TEX14 TNK1 ULK3 ULK4

Column: srep14736-s2.xls-679-gene_symbol
Caption: Supplementary Table 3
Genes (88): ALK ALPK1 ALPK2 ALPK3 ANKK1 APC ATM AURKA AXL BRCA1 BRCA2 BRDT BUB1B CDC42BPA CDC6 CDK11A CDK11B CDKL1 CHD3 CHUK CIT COQ8B CSNK1A1L DAPK1 DGKG DSTYK EEF2K EIF2AK3 EIF2AK4 EPHA1 EPHA4 ERBB2 FGFR4 GRK3 GRK4 GUCY2F HCK HUNK IRAK3 IRS4 ITPK1 ITPKB LRRK2 MAP2K3 MAP3K15 MAP3K20 MAP3K4 MAP3K6 MARK3 MAST2 MLH1 MST1R MYLK MYO3A MYO3B NEK11 NFKB1 OBSCN OXSR1 PASK PIK3C2A PIK3C2B PIKFYVE PLK4 PRKCA PRKCQ PXK RIOK2 ROR1 ROR2 RPS6KA2 SBK2 SCYL3 SIK3 STK17A STK31 STK36 STYK1 TAOK3 TBCK TEX14 TP53 TRIM33 TTN TYK2 ULK1 ULK4 WNK1

Column: srep14736-s2.xls-679-kss_id
Caption: Supplementary Table 3
Genes (48): ALK ATM AXL BRDT BUB1B CDK11A CDKL1 CIT COQ8B DAPK1 EIF2AK3 EIF2AK4 FGFR4 GRK3 GRK4 GUCY2F HCK HUNK IRAK3 LRRK2 MAP2K3 MAP3K20 MAP3K4 MAP3K6 MAP3K7 MARK3 MAST2 MST1R MYLK MYO3A MYO3B NEK11 OSR1 PASK PLK4 RIOK2 ROR1 ROR2 RPS6KA1 SCYL3 SIK3 STK17A STYK1 TBCK TEX14 TYK2 ULK1 ULK4

Column: srep14736-s2.xls-732-gene_symbol
Caption: Supplementary Table 3
Genes (84): ABL2 ALK ALPK2 ATM ATR AURKA AURKB AXL BRCA1 BRCA2 BRDT BUB1B CDC42BPA CDK11A CDK11B CDK15 CDKL1 CHEK1 CILK1 DAPK1 DGKG DSTYK DYRK2 EEF2K EIF2AK1 EIF2AK3 EIF2AK4 EPHA1 FGFR4 FLT4 GRK4 GUCY2F IRAK1 IRAK2 IRAK3 IRS4 ITPKB LMTK2 LRRK2 MAP3K1 MAP3K14 MAP3K15 MAP3K20 MAP3K4 MARK3 MERTK MINK1 MLH1 MYLK3 MYO3A MYO3B NEK11 OBSCN PIK3CG PIK3R3 PIKFYVE PINK1 PIP4K2A PRAG1 PRKACG PRKCA PRKD2 PTK2B PXK RIOK2 ROCK2 ROR1 ROS1 RPS6KA2 SBK2 SCYL3 STK17A TBCK TEK TESK2 TRIM33 TRPM7 TTN TXK ULK1 ULK3 ULK4 VRK2 WNK1

Column: srep14736-s2.xls-732-kss_id
Caption: Supplementary Table 3
Genes (56): ALK ATM ATR AURKB AXL BRDT BUB1B CDK11A CDK15 CDKL1 CHEK1 CILK1 DAPK1 DYRK2 EIF2AK1 EIF2AK3 EIF2AK4 FGFR4 FLT4 GRK4 GUCY2F IRAK1 IRAK2 IRAK3 LMTK2 LRRK2 MAP3K1 MAP3K20 MAP3K4 MAP3K7 MARK3 MERTK MINK1 MYLK3 MYO3A MYO3B NEK11 PINK1 PKD2 PRKACG PTK2B RIOK2 ROCK2 ROR1 ROS1 RPS6KA1 SCYL3 STK17A TBCK TEK TESK2 TXK ULK1 ULK3 ULK4 VRK2

Column: srep14736-s2.xls-MEXICO9-gene_symbol
Caption: Supplementary Table 3
Genes (100): ABL2 ALK ALPK1 ALPK2 ANKK1 APC ATM AURKA AURKB AXL BRCA1 BRCA2 BRDT CAMKK2 CDC42BPA CDK11A CDK11B CHEK1 CIT CSNK1A1L DAPK1 DCLK3 DGKG DSTYK EEF2K EIF2AK3 EIF2AK4 EPHA1 FGFR4 FLT3 GRK4 GRK7 GUCY2C GUCY2F IGF1R INPP4A IRAK1 IRAK2 IRAK3 IRS4 ITPKB LIMK1 LRRK2 MAP2K3 MAP3K1 MAP3K15 MAP3K19 MAP3K4 MARK3 MAST2 MERTK MLH1 MST1R MUSK MYLK3 MYLK4 MYO3A MYO3B NEK1 NEK11 NEK9 NRK NUAK1 OBSCN PAK5 PASK PDGFRA PDGFRB PIK3C2A PIK3R3 PIKFYVE PRKCA PRKD2 PSKH2 PTK2B RIOK1 RIOK2 ROCK2 RPS6KA1 RPS6KA2 SCYL3 STK17A STK36 STKLD1 STYK1 TAF1 TAF1L TAOK3 TBCK TEK TP53RK TRIM33 TRPM6 TTBK2 TTN TXK ULK3 ULK4 VRK2 WNK1

Column: srep14736-s2.xls-MEXICO9-kss_id
Caption: Supplementary Table 3
Genes (63): ALK ATM AURKB AXL BRDT CDK11A CHEK1 CIT DAPK1 DCLK3 EIF2AK3 EIF2AK4 FGFR4 FLT3 GRK4 GUCY2C GUCY2F IGF1R IRAK1 IRAK2 IRAK3 LIMK1 LRRK2 MAP2K3 MAP3K1 MAP3K4 MAP3K7 MAP3K8 MARK3 MAST2 MERTK MST1R MUSK MYLK3 MYLK4 MYO3A MYO3B NEK1 NEK11 NEK9 PAK5 PASK PKD2 PSKH2 PTK2B RIOK1 RIOK2 ROCK2 RPS6KA1 RPS6KA2 SCYL3 STK17A STKLD1 STYK1 TAF1 TAF1L TBCK TEK TTBK2 TXK ULK3 ULK4 VRK2

Column: srep14736-s2.xls-LP13-gene_symbol
Caption: Supplementary Table 3
Genes (78): ALK ALPK1 ALPK2 ANKK1 APC ATM AXL BRCA2 BRDT CDK11A CDK11B CHUK CIT CLK2 DGKG DYRK3 EEF2K EIF2AK3 EIF2AK4 ERN2 FGFR4 FLT3 FRK GUCY2C HAUS3 IPPK IRAK3 IRS4 KDR LMTK2 LRRK2 MAP3K1 MAP3K20 MAP3K4 MAP4K5 MARK3 MAST2 MERTK MLH1 MST1R MYLK MYO3A MYO3B NEK4 NRK OBSCN PIK3C2A PIK3C2G PIK3CD PIK3R3 PIKFYVE PIP4K2A PLK4 PRKCA PRKD2 PSKH2 PTK2B PXK ROCK2 ROS1 RPS6KA2 SCYL3 SGK1 STK17A STK4 STKLD1 STYK1 TBCK TEK TESK2 TEX14 TRIM24 TRIM33 TTN TXK ULK4 VRK2 WNK1

Column: srep14736-s2.xls-LP13-kss_id
Caption: Supplementary Table 3
Genes (50): ALK ATM AXL BRDT CDK11A CIT CLK2 DYRK3 EIF2AK3 EIF2AK4 FGFR4 FLT3 FRK GUCY2C IRAK3 KDR LMTK2 LRRK2 MAP3K1 MAP3K20 MAP3K4 MAP4K5 MARK3 MAST2 MERTK MST1 MST1R MYLK MYO3A MYO3B NEK4 PKD2 PLK4 PSKH2 PTK2B ROCK2 ROS1 RPS6KA1 SCYL3 SGK1 STK17A STKLD1 STYK1 TBCK TEK TESK2 TEX14 TXK ULK4 VRK2

Column: srep14736-s2.xls-LP29-gene_symbol
Caption: Supplementary Table 3
Genes (88): ALK ALPK2 ATM ATR AURKA BMPR1A BRCA2 BRDT BUB1B CDC42BPA CDC6 CDK11A CDK11B CDKL1 CHUK CIT CSNK1A1L DAPK1 DGKG DSTYK DYRK4 EEF2K EIF2AK3 EIF2AK4 EPHA1 FLT3 GRK4 GUCY2C GUCY2F HASPIN IRAK1 IRAK3 IRAK4 ITPKB JAK3 KDR LRRK2 MAP2K3 MAP3K1 MAP3K14 MAP3K15 MAP3K20 MAP3K4 MAP3K8 MARK3 MERTK MLH1 MST1R MYLK MYLK3 MYO3B NEK10 NEK11 NUAK2 PEAK1 PIK3C2G PIK3CA PIK3CG PIK3R3 PIKFYVE PINK1 PIP4K2A PRKACG PRKCA PRKCG PRKCQ PRKD2 RIOK2 RPS6KA2 SBK2 SCYL3 SMG1 STK17A STK31 STYK1 TAOK3 TBCK TEK TEX14 TRIM33 TRPM6 TTBK2 TTN TYRO3 ULK3 ULK4 USP28 WNK1

Column: srep14736-s2.xls-LP29-kss_id
Caption: Supplementary Table 3
Genes (52): ALK ATM ATR BMPR1A BRDT BUB1B CDK11A CDKL1 CIT DAPK1 DYRK4 EIF2AK3 EIF2AK4 FLT3 GRK4 GUCY2C GUCY2F IRAK1 IRAK3 IRAK4 JAK3 KDR LRRK2 MAP2K3 MAP3K1 MAP3K20 MAP3K4 MAP3K7 MARK3 MERTK MST1R MYLK MYLK3 MYO3B NEK10 NEK11 PINK1 PKD2 PRKACG RIOK2 RPS6KA1 SCYL3 SMG1 STK17A STYK1 TBCK TEK TEX14 TTBK2 TYRO3 ULK3 ULK4

Column: srep14736-s2.xls-LP9-gene_symbol
Caption: Supplementary Table 3
Genes (81): ABL2 ADCK5 ALK ALPK2 APC ATM AURKA AXL BMP2K BRCA2 BRDT CAMKK2 CDC42BPA CDKL1 COQ8A CSNK1A1L DDR1 DGKG DSTYK EEF2K EIF2AK4 EPHA10 FER FLT3 FRK GRK7 GUCY2C GUCY2F IRAK1 IRAK3 IRS4 ITPKB JAK1 KDR LMTK2 LRRK2 MAP3K1 MAP3K20 MAP3K4 MAP4K3 MARK3 MERTK MINK1 MST1R MYLK MYO3A MYO3B NEK3 NEK4 NEK9 NFKB1 NRK PAK6 PDGFRA PIK3C2B PIK3R3 PIKFYVE PINK1 PLK4 PRKCA PRKD2 RIOK2 RIPK2 ROCK2 ROR1 ROR2 ROS1 RPS6KA2 RPS6KL1 STK17A STK31 STK40 STYK1 TAOK3 TBCK TEK TTN TXK ULK1 ULK4 WNK1

Column: srep14736-s2.xls-LP9-kss_id
Caption: Supplementary Table 3
Genes (55): ADCK5 ALK ATM AXL BMP2K BRDT CDKL1 COQ8A DDR1 EIF2AK4 FER FLT3 FRK GUCY2C GUCY2F IRAK1 IRAK3 JAK1 KDR LMTK2 LRRK2 MAP3K1 MAP3K20 MAP3K21 MAP3K4 MARK3 MERTK MINK1 MST1R MYLK MYO3A MYO3B NEK3 NEK4 NEK9 PAK6 PINK1 PKD2 PLK4 RIOK2 RIPK2 ROCK2 ROR1 ROR2 ROS1 RPS6KA1 RPS6KL1 STK17A STK40 STYK1 TBCK TEK TXK ULK1 ULK4

Column: srep14736-s2.xls-LP42-gene_symbol
Caption: Supplementary Table 3
Genes (114): ALK ALPK1 ALPK2 ANKK1 APC ATM ATR AURKA AURKB AXL BRCA1 BRCA2 BRDT CAMKK1 CDC42BPA CDH1 CDK11A CDK11B CDK15 CDKL1 CHEK1 CIT COL1A1 DAPK1 DGKG DSTYK EEF2K EIF2AK3 EIF2AK4 EPHA1 EPHA10 ERBB2 ERN2 FGFR4 FLT3 FRK GRK4 GRK7 GUCY2C GUCY2F IKBKE INSRR IRAK1 IRAK3 ITPKB ITPKC KALRN LMTK2 LRRK2 MAP2K3 MAP3K1 MAP3K14 MAP3K15 MAP3K20 MAP3K4 MAP3K6 MAPK6 MARK3 MAST2 MERTK MINK1 MLH1 MOS MST1R MYLK MYLK3 MYO3A MYO3B NEK10 NEK11 NEK4 NEK9 OBSCN PEAK1 PIK3C2A PIK3R1 PIK3R3 PIKFYVE PINK1 PKN1 PRKCA PRKCQ PRKD2 PTK2B PXK RIOK2 ROCK2 ROR1 ROR2 RPS6KA2 SCYL3 SIK2 SLK STK17A STK25 STK36 STK4 STK40 STKLD1 STYK1 TAOK3 TBCK TEK TEX14 TP53 TRIM33 TRPM7 TTN TYRO3 ULK1 ULK4 VRK2 WNK1 WNK2

Column: srep14736-s2.xls-LP42-kss_id
Caption: Supplementary Table 3
Genes (71): ALK ATM ATR AURKB AXL BRDT CDK11A CDK15 CDKL1 CHEK1 CIT DAPK1 EIF2AK3 EIF2AK4 FGFR4 FLT3 FRK GRK4 GUCY2C GUCY2F INSRR IRAK1 IRAK3 LMTK2 LRRK2 MAP2K3 MAP3K1 MAP3K20 MAP3K21 MAP3K4 MAP3K6 MAP3K7 MARK3 MAST2 MERTK MINK1 MOS MST1 MST1R MYLK MYLK3 MYO3A MYO3B NEK10 NEK11 NEK4 NEK9 PINK1 PKD2 PKN1 PTK2B RIOK2 ROCK2 ROR1 ROR2 RPS6KA1 SCYL3 SIK2 SLK STK17A STK25 STK40 STKLD1 STYK1 TBCK TEK TEX14 TYRO3 ULK1 ULK4 VRK2

Column: srep14736-s2.xls-LP16-gene_symbol
Caption: Supplementary Table 3
Genes (103): ALK ALPK1 ALPK2 ANKK1 APC ATM ATR AURKA AXL BMPR1A BRCA2 BRDT CDC42BPA CDC6 CDK11A CDK11B CDKL1 CDKL5 CHUK COL1A1 COQ8B DAPK1 DMPK DSTYK EEF2K EIF2AK1 EIF2AK3 EIF2AK4 EPHA1 FGFR4 FLT3 FRK GRK4 GUCY2C HIPK1 HUNK IDH1 IKBKE IPMK IRAK2 IRS4 KALRN KDR LMTK2 LRRK1 LRRK2 MAP2K3 MAP3K1 MAP3K14 MAP3K15 MAP3K19 MAP3K4 MAP4K1 MARK3 MAST2 MST1R MYLK MYLK3 MYLK4 MYO3B NEK1 NEK11 NEK9 NRK NUAK1 OBSCN OXSR1 PAK5 PASK PEAK1 PIK3C2G PIK3R1 PIKFYVE PINK1 PIP4K2A PRKCA PRKCQ PRKD2 PSKH2 RIOK2 RIPK3 ROS1 RPS6KA2 RPS6KB1 SCYL3 SLK STK17A STK31 STK32A STK36 STK40 STYK1 TAOK3 TBCK TEK TEX14 TNK1 TP53 TTBK2 TTN ULK1 ULK4 WNK1

Column: srep14736-s2.xls-LP16-kss_id
Caption: Supplementary Table 3
Genes (65): ALK ATM ATR AXL BMPR1A BRDT CDK11A CDKL1 CDKL5 COQ8B DAPK1 EIF2AK1 EIF2AK3 EIF2AK4 FGFR4 FLT3 FRK GRK4 GUCY2C HIPK1 HUNK IRAK2 KDR LMTK2 LRRK1 LRRK2 MAP2K3 MAP3K1 MAP3K4 MAP3K7 MAP3K8 MAP4K1 MARK3 MAST2 MST1R MYLK MYLK3 MYLK4 MYO3B NEK1 NEK11 NEK9 OSR1 PAK5 PASK PINK1 PKD2 PSKH2 RIOK2 RIPK3 ROS1 RPS6KA1 SCYL3 SLK STK17A STK32A STK40 STYK1 TBCK TEK TEX14 TNK1 TTBK2 ULK1 ULK4

Column: srep14736-s2.xls-LP44-gene_symbol
Caption: Supplementary Table 3
Genes (115): ALK ALPK1 ALPK2 ANKK1 APC ATM ATR AXL BMP2K BRCA1 BRCA2 BRDT BUB1B CAMKK1 CDC42BPA CDC42BPG CDK11A CDK11B CDKL1 CHEK1 COL1A1 COQ8B CSNK1A1L DAPK1 DDR1 DGKG DSTYK DYRK4 EEF2K EIF2AK3 EIF2AK4 EPHA1 EPHA5 EPHA6 ERBB2 FGFR4 FLT4 GUCY2C GUCY2F HASPIN IRAK1 IRAK2 IRAK3 ITPKB ITPKC LATS2 LMTK2 LRRK2 MAP2K3 MAP3K15 MAP3K20 MAP3K4 MAP3K6 MAP4K5 MAPK4 MARK3 MAST2 MAST3 MAST4 MST1R MYLK MYLK4 MYO3A MYO3B NEK1 NEK9 NRK NUAK1 OBSCN PASK PBK PDGFRA PEAK1 PIK3C2A PIK3R1 PIK3R2 PIKFYVE PINK1 PLK4 PRKCA PRKCQ PRKD2 PRKDC PTK2B PXK RIOK2 RIPK4 ROR1 ROR2 RPS6KA2 RPS6KL1 SBK2 SCYL2 SCYL3 STK17A STK31 STK36 STKLD1 STYK1 TBCK TEK TEX14 TNK1 TP53 TP53RK TRIM33 TRPM7 TSSK2 TTN TXK ULK1 ULK3 ULK4 VRK2 WNK1

Column: srep14736-s2.xls-LP44-kss_id
Caption: Supplementary Table 3
Genes (72): ALK ATM ATR AXL BMP2K BRDT BUB1B CDC42BPG CDK11A CDKL1 CHEK1 COQ8B DAPK1 DDR1 DYRK4 EIF2AK3 EIF2AK4 FGFR4 FLT4 GUCY2C GUCY2F IRAK1 IRAK2 IRAK3 LATS2 LMTK2 LRRK2 MAP2K3 MAP3K20 MAP3K4 MAP3K6 MAP3K7 MAP4K5 MARK3 MAST2 MAST3 MAST4 MST1R MYLK MYLK4 MYO3A MYO3B NEK1 NEK9 PASK PBK PINK1 PKD2 PLK4 PRKDC PTK2B RIOK2 RIPK4 ROR1 ROR2 RPS6KA1 RPS6KL1 SCYL2 SCYL3 STK17A STKLD1 STYK1 TBCK TEK TEX14 TNK1 TSSK2 TXK ULK1 ULK3 ULK4 VRK2

Column: srep14736-s2.xls-LP12-gene_symbol
Caption: Supplementary Table 3
Genes (113): ABL2 ADCK5 ALK ALPK1 ALPK2 ANKK1 APC ATM ATR AURKA AURKB AXL BMPR1A BRCA2 BRDT CAMKK2 CCND3 CDC42BPA CDK11A CDK11B CDKL1 CILK1 COL1A1 COQ8B CSNK1A1L DAPK1 DCLK2 DGKG DSTYK EEF2K EIF2AK3 EIF2AK4 EPHA1 EPHA10 EPHA3 FGFR4 FLT3 FRK GAB1 GRK4 GUCY2C GUCY2F HASPIN HIPK3 HIPK4 IDH1 INSRR IP6K3 IRAK1 IRAK3 IRS4 ITPKB LRRK2 MAP2K3 MAP3K1 MAP3K14 MAP4K5 MARK3 MAST2 MERTK MINK1 MLH1 MST1R MYLK MYLK3 MYO3A MYO3B NEK1 NEK10 NEK5 NEK9 NRK NTRK3 OBSCN PAK5 PASK PIK3C2A PIK3C2G PIK3R1 PIK3R3 PIKFYVE PRAG1 PRKACG PRKCA PRKD2 PSKH2 PXK RIOK2 ROCK2 ROR2 ROS1 RPS6KA2 SLK SPEG STK16 STK17A STK31 STK4 STYK1 TBCK TEK TESK2 TEX14 TNK1 TRIM33 TRPM6 TTBK2 TTN TXK TYK2 ULK1 ULK4 WNK1

Column: srep14736-s2.xls-LP12-kss_id
Caption: Supplementary Table 3
Genes (70): ADCK5 ALK ATM ATR AURKB AXL BMPR1A BRDT CDK11A CDKL1 CILK1 COQ8B DAPK1 DCLK2 EIF2AK3 EIF2AK4 FGFR4 FLT3 FRK GRK4 GUCY2C GUCY2F HIPK3 INSRR IRAK1 IRAK3 LRRK2 MAP2K3 MAP3K1 MAP4K5 MARK3 MAST2 MERTK MINK1 MOK MST1 MST1R MYLK MYLK3 MYO3A MYO3B NEK1 NEK10 NEK5 NEK9 NTRK3 PAK5 PASK PKD2 PRKACG PSKH2 RIOK2 ROCK2 ROR2 ROS1 RPS6KA1 SLK SPEG STK17A STYK1 TBCK TEK TESK2 TEX14 TNK1 TTBK2 TXK TYK2 ULK1 ULK4

Column: srep14736-s2.xls-LP34-gene_symbol
Caption: Supplementary Table 3
Genes (109): ABL2 ALK ALPK1 ALPK2 APC ATM ATR AURKA AURKB AXL BRCA1 BRCA2 BRDT CAMKK1 CDC42BPA CDK11A CDK11B CDKL1 CDKL5 CHUK COL1A1 CSNK1A1L DGKG DSTYK EEF2K EIF2AK3 EIF2AK4 EPHA1 EPHA10 ERN2 FGFR4 FLT4 GATA3 GRK4 GUCY2F IGF1R INPP4A IRAK3 IRS4 ITPKB LMTK2 LRRK2 MAP2K3 MAP3K1 MAP3K15 MAP3K19 MAP3K20 MAP3K4 MAP3K6 MARK3 MASTL MERTK MST1R MYLK MYO3A MYO3B NEK10 NEK11 NEK2 NEK9 NRK OBSCN PASK PDGFRA PEAK1 PIK3C2G PIK3CG PIK3R3 PIKFYVE PINK1 PIP4K2A PIP5K1B PLK4 PRKCA PRKCQ PRKD2 PRKD3 PSKH2 PTK2B PTK7 RIOK2 RNASEL RNF220 ROCK2 ROR1 ROR2 ROS1 RPS6KA2 RPS6KL1 SBK2 SCYL3 SLK STK17A STK31 STK32B STK36 STK4 TAF1L TAOK3 TBCK TEK TNK1 TP53RK TRIM33 TTN ULK1 ULK4 VRK2 WNK1

Column: srep14736-s2.xls-LP34-kss_id
Caption: Supplementary Table 3
Genes (63): ALK ATM ATR AURKB AXL BRDT CDK11A CDKL1 CDKL5 EIF2AK3 EIF2AK4 FGFR4 FLT4 GRK4 GUCY2F IGF1R IRAK3 LMTK2 LRRK2 MAP2K3 MAP3K1 MAP3K20 MAP3K4 MAP3K6 MAP3K7 MAP3K8 MARK3 MASTL MERTK MST1 MST1R MYLK MYO3A MYO3B NEK10 NEK11 NEK2 NEK9 PASK PINK1 PKD2 PLK4 PSKH2 PTK2B PTK7 RIOK2 ROCK2 ROR1 ROR2 ROS1 RPS6KA1 RPS6KL1 SCYL3 SLK STK17A STK32B TAF1L TBCK TEK TNK1 ULK1 ULK4 VRK2

Column: srep14736-s2.xls-LP4-gene_symbol
Caption: Supplementary Table 3
Genes (69): ALK ALPK1 ALPK2 APC ATM ATR AURKA BRCA2 CCND3 CDC42BPA CDC42BPB CDK11A CDK11B CDK2 DGKG EEF2K EIF2AK3 EPHA1 EPHA7 FGFR2 FRK GUCY2F HAUS3 HIPK1 IRAK2 IRAK3 IRAK4 IRS4 KDR LRRK2 MAP2K3 MAP3K15 MAP3K19 MAP3K20 MAP3K4 MARK3 MAST2 MELK MERTK MST1R MYO3A MYO3B NEK10 NPR2 NRK OBSCN PAK5 PALB2 PDGFRA PIK3C2A PIK3CG PIK3R3 PIKFYVE PRKCQ PRKD2 PSKH2 RIPK2 ROCK2 RPS6KA2 STK17A STK36 TAF1L TAOK3 TBCK TEK TRIM33 TTN ULK4 WNK1

Column: srep14736-s2.xls-LP4-kss_id
Caption: Supplementary Table 3
Genes (39): ALK ATM ATR CDK11A EIF2AK3 FGFR2 FRK GUCY2F HIPK1 IRAK2 IRAK3 IRAK4 KDR LRRK2 MAP2K3 MAP3K20 MAP3K4 MAP3K7 MAP3K8 MARK3 MAST2 MELK MERTK MST1R MYO3A MYO3B NEK10 NPR2 PAK5 PKD2 PSKH2 RIPK2 ROCK2 RPS6KA1 STK17A TAF1L TBCK TEK ULK4

Column: srep14736-s2.xls-LP40-gene_symbol
Caption: Supplementary Table 3
Genes (125): ADCK5 ALK ALPK1 ALPK2 APC ATM ATR AURKA AURKB AXL BMPR1A BRCA1 BRCA2 BRDT BUB1B CAMKK2 CCND3 CDC42BPA CDC6 CDK11A CDK11B CDK12 CDKL1 CERK CHD3 CHEK1 CHUK COL1A1 DAPK1 DGKB DGKG DSTYK DYRK3 EEF2K EGFR EIF2AK1 EIF2AK3 EIF2AK4 EPHA1 ERN2 FES FGFR2 FGFR4 FRK GRK4 GUCY2C HAUS3 HSPB8 IGF1R INSR INSRR IP6K2 IRAK1 IRAK4 IRS4 ITK ITPKB LIMK2 LMTK2 LRRK1 LRRK2 MAP2K3 MAP3K1 MAP3K14 MAP3K15 MAP3K19 MAP3K20 MAP3K4 MAP3K6 MAPK12 MARK3 MAST2 MERTK MINK1 MST1R MYLK MYO3A MYO3B NEK11 NEK2 NEK4 NEK9 NRBP2 NRK OBSCN PAK5 PALB2 PIK3C2G PIKFYVE PLK4 PRKCA PRKCQ PRKD2 PRKDC PSKH2 RIPK4 RNASEL ROR2 RPS6KA2 RPS6KC1 SIK3 SLK SRMS STK17A STK3 STK32B STK36 STRADA TAOK1 TAOK3 TBCK TEK TEX14 TGFBR1 TIE1 TP53 TRIM33 TTBK2 TTN TYRO3 ULK1 ULK4 VRK3 WEE1 WNK1

Column: srep14736-s2.xls-LP40-kss_id
Caption: Supplementary Table 3
Genes (81): ADCK5 ALK ATM ATR AURKB AXL BMPR1A BRDT BUB1B CDK11A CDK12 CDKL1 CHEK1 DAPK1 DYRK3 EGFR EIF2AK1 EIF2AK3 EIF2AK4 FES FGFR2 FGFR4 FRK GRK4 GUCY2C IGF1R INSR INSRR IRAK1 IRAK4 ITK LIMK2 LMTK2 LRRK1 LRRK2 MAP2K3 MAP3K1 MAP3K20 MAP3K21 MAP3K4 MAP3K6 MAP3K7 MAP3K8 MARK3 MAST2 MERTK MINK1 MOK MST1R MYLK MYO3A MYO3B NEK11 NEK2 NEK4 NEK9 NRBP2 PAK5 PKD2 PLK4 PRKDC PSKH2 RIPK4 ROR2 RPS6KA1 RPS6KC1 SIK3 SLK SRM STK17A STK3 STK32B TBCK TEK TEX14 TIE1 TTBK2 TYRO3 ULK1 ULK4 VRK3

Column: srep14736-s2.xls-LP37-gene_symbol
Caption: Supplementary Table 3
Genes (107): ABL2 ADCK5 ALK ALPK1 ALPK2 APC ATM AURKA AURKB AXL BMPR1A BRCA1 BRCA2 BRDT CAMKK1 CAMKK2 CDC42BPA CDK11A CDK11B CDK7 CDKL1 CHUK CILK1 COL1A1 CSF1R CSNK1A1L DAPK1 DDR1 DGKG DMPK DSTYK EEF2K EIF2AK3 EIF2AK4 EPHA1 ERN2 FGFR4 GRK7 GUCY2C GUCY2F HASPIN IRAK1 IRAK3 ITPKB LMTK2 LRRK1 LRRK2 MAP2K3 MAP3K1 MAP3K13 MAP3K14 MAP3K15 MAP3K2 MAP3K20 MAP3K4 MAP3K6 MARK3 MAST2 MOS MST1R MYLK MYLK3 MYO3A MYO3B NEK1 NEK4 NF1 NTRK1 OBSCN PBK PDK1 PEAK1 PIKFYVE PRKCA PRKD2 PRKD3 PRKDC PTK2B PXK ROCK2 RPS6KA2 SBK2 SCYL2 SCYL3 SIK3 SLK SPEG STK17A STK36 STKLD1 STYK1 TBCK TEC TEK TEX14 TNK1 TP53 TRIM24 TRIM33 TTBK2 TTN TYRO3 ULK3 ULK4 VRK2 WNK1 WNK4

Column: srep14736-s2.xls-LP37-kss_id
Caption: Supplementary Table 3
Genes (67): ADCK5 ALK ATM AURKB AXL BMPR1A BRDT CDK11A CDK7 CDKL1 CILK1 CSF1R DAPK1 DDR1 EIF2AK3 EIF2AK4 FGFR4 GUCY2C GUCY2F IRAK1 IRAK3 LMTK2 LRRK1 LRRK2 MAP2K3 MAP3K1 MAP3K13 MAP3K2 MAP3K20 MAP3K4 MAP3K6 MAP3K7 MARK3 MAST2 MOS MST1R MYLK MYLK3 MYO3A MYO3B NEK1 NEK4 NTRK1 PBK PKD2 PRKDC PTK2B ROCK2 RPS6KA1 SCYL2 SCYL3 SIK3 SLK SPEG STK17A STKLD1 STYK1 TBCK TEC TEK TEX14 TNK1 TTBK2 TYRO3 ULK3 ULK4 VRK2

Column: srep14736-s2.xls-LP7-gene_symbol
Caption: Supplementary Table 3
Genes (117): ALK ALPK1 ALPK2 ALPK3 ANKK1 APC ATM AURKA AURKB AXL BMP2K BMPR2 BRCA1 BRCA2 BRD4 BRDT CCND3 CDC42BPG CDK11A CDK11B CDKL1 CHUK CIT COL1A1 COQ8B CSNK1A1L DAPK1 DGKG DSTYK EEF2K EIF2AK1 EIF2AK3 EIF2AK4 EPHA1 EPHA7 ERBB2 ERBB3 FGFR4 FLT3 GRK7 GUCY2C GUCY2D GUCY2F HUNK IRAK2 IRAK3 ITPKB KDR KRAS LMTK2 LRRK2 MAP2K3 MAP3K1 MAP3K14 MAP3K15 MAP3K19 MAP3K20 MAP3K4 MAPK15 MARK3 MAST2 MASTL MERTK MINK1 MLH1 MST1R MYLK MYLK3 MYO3A MYO3B NEK11 NEK4 NEK9 NUAK2 OBSCN PALB2 PASK PDK4 PIK3C2G PIK3CG PIK3R1 PIK3R2 PIKFYVE PINK1 PLK4 PRKACG PRKCA PRKD2 PSKH2 PTK2B PXK RET RIPK3 ROCK2 ROS1 RPS6KA2 SBK2 SIK3 SLK SPEG STK17A STK31 TBCK TEK TESK2 TEX14 TNK1 TP53 TRIM33 TTN TXK ULK1 ULK3 ULK4 USP28 VRK2 WNK1

Column: srep14736-s2.xls-LP7-kss_id
Caption: Supplementary Table 3
Genes (73): ALK ATM AURKB AXL BMP2K BMPR2 BRD4 BRDT CDC42BPG CDK11A CDKL1 CIT COQ8B DAPK1 EIF2AK1 EIF2AK3 EIF2AK4 FGFR4 FLT3 GUCY2C GUCY2D GUCY2F HUNK IRAK2 IRAK3 KDR LMTK2 LRRK2 MAP2K3 MAP3K1 MAP3K20 MAP3K4 MAP3K7 MAP3K8 MARK3 MAST2 MASTL MERTK MINK1 MST1R MYLK MYLK3 MYO3A MYO3B NEK11 NEK4 NEK9 PASK PINK1 PKD2 PLK4 PRKACG PSKH2 PTK2B RET RIPK3 ROCK2 ROS1 RPS6KA1 SIK3 SLK SPEG STK17A TBCK TEK TESK2 TEX14 TNK1 TXK ULK1 ULK3 ULK4 VRK2

Column: srep14736-s2.xls-LP38-gene_symbol
Caption: Supplementary Table 3
Genes (108): ABL2 ACVRL1 ALK ALPK2 ANKK1 APC ATM AURKA AURKB AXL BRCA1 BRCA2 BRD3 BRDT BUB1B CAMK1G CDC42BPA CDK11A CDK11B CHEK1 COL1A1 COQ8B CSNK1A1L DGKG DSTYK EEF2K EIF2AK3 EIF2AK4 EPHA1 EPHA3 ERBB2 ERN1 FGFR4 FLT3 GRK4 GUCY2C GUCY2F HIPK4 INPP4A IRAK1 IRAK2 IRAK3 IRS4 ITPKB KDR LCK LRRK1 LRRK2 MAK MAP2K3 MAP3K1 MAP3K14 MAP3K15 MAP3K4 MAPK12 MARK3 MAST2 MERTK MST1R MYLK MYLK3 MYLK4 MYO3A MYO3B NEK1 NEK11 NEK9 NF1 OBSCN PAK5 PASK PDGFRA PEAK1 PIK3R1 PIK3R3 PIKFYVE PLK4 PRAG1 PRKCA PRKCQ PRKD2 PSKH2 PTK2B ROCK2 ROR2 ROS1 RPS6KA2 RPS6KC1 SBK2 SCYL3 SRMS STK17A STK31 STK36 STKLD1 STYK1 TAF1L TAOK3 TBCK TEK TEX14 TP53 TRIM33 TSSK2 TTN ULK1 ULK4 WNK1

Column: srep14736-s2.xls-LP38-kss_id
Caption: Supplementary Table 3
Genes (65): ALK ATM AURKB AXL BRD3 BRDT BUB1B CDK11A CHEK1 COQ8B EIF2AK3 EIF2AK4 ERN1 FGFR4 FLT3 GRK4 GUCY2C GUCY2F IRAK1 IRAK2 IRAK3 KDR LCK LRRK1 LRRK2 MAK MAP2K3 MAP3K1 MAP3K4 MAP3K7 MARK3 MAST2 MERTK MST1R MYLK MYLK3 MYLK4 MYO3A MYO3B NEK1 NEK11 NEK9 PAK5 PASK PKD2 PLK4 PSKH2 PTK2B ROCK2 ROR2 ROS1 RPS6KA1 RPS6KC1 SCYL3 SRM STK17A STKLD1 STYK1 TAF1L TBCK TEK TEX14 TSSK2 ULK1 ULK4

Column: srep14736-s2.xls-LP46-gene_symbol
Caption: Supplementary Table 3
Genes (101): ALPK1 ALPK2 ALPK3 ANKK1 ATM ATR AURKA AURKB AXL BMPR1A BRCA1 BRCA2 BRDT BUB1B CCND3 CDC42BPA CDH1 CDK11A CDK11B CDKL1 CERK CLK4 COL1A1 COQ8B DAPK1 DSTYK EEF2K EIF2AK3 EIF2AK4 EPHA1 FGFR4 FLT3 FRK GRK4 GUCY2C GUCY2F HASPIN HUNK IRAK3 IRAK4 IRS4 ITPKB JAK1 KIT LIMK2 LRRK1 LRRK2 MAP2K3 MAP3K1 MAP3K14 MAP3K15 MAP3K4 MAP3K6 MARK3 MAST2 MERTK MINK1 MLH1 MYLK MYO3A MYO3B NEK1 NEK11 NEK9 NRK OBSCN PBK PIKFYVE PINK1 PLK1 PLK4 PRKACG PRKCA PRKCQ PRKD2 PTK7 RET RIOK2 ROS1 RPS6KA2 SCYL3 SIK3 SLK SNX4 SRPK1 STK17A STK31 STK32B STK36 STK4 TAOK3 TBCK TEK TEX14 TNK1 TP53 TRIM33 TTN TXK ULK4 WNK1

Column: srep14736-s2.xls-LP46-kss_id
Caption: Supplementary Table 3
Genes (67): ATM ATR AURKB AXL BMPR1A BRDT BUB1B CDK11A CDKL1 CLK4 COQ8B DAPK1 EIF2AK3 EIF2AK4 FGFR4 FLT3 FRK GRK4 GUCY2C GUCY2F HUNK IRAK3 IRAK4 JAK1 KIT LIMK2 LRRK1 LRRK2 MAP2K3 MAP3K1 MAP3K4 MAP3K6 MAP3K7 MARK3 MAST2 MERTK MINK1 MST1 MYLK MYO3A MYO3B NEK1 NEK11 NEK9 PBK PINK1 PKD2 PLK1 PLK4 PRKACG PTK7 RET RIOK2 ROS1 RPS6KA1 SCYL3 SIK3 SLK SRPK1 STK17A STK32B TBCK TEK TEX14 TNK1 TXK ULK4

Column: srep14736-s2.xls-LP63-gene_symbol
Caption: Supplementary Table 3
Genes (88): ALK ALPK1 ALPK2 ALPK3 ANKK1 APC ATM AURKA AURKB AXL BRCA2 BRDT BUB1B CDC42BPA CDK11A CDK11B CDKL1 CHUK COL1A1 DAPK1 DDR2 DSTYK DYRK3 EEF2K EIF2AK3 EIF2AK4 EPHA1 EPHA3 FRK GRK4 GUCY2C GUCY2D HASPIN IRAK1 IRAK2 IRAK3 ITPKB LRRK2 MAP3K1 MAP3K14 MAP3K15 MAP3K4 MAPK4 MARK3 MAST2 MAST4 MERTK MINK1 MKNK2 MOS MST1R MYLK MYLK3 MYO3A MYO3B NEK11 NUAK1 OBSCN PEAK1 PIK3C2G PIK3R3 PIKFYVE PIP4K2A PKN3 PRKCA PRKD2 RET RNASEL ROCK2 ROR1 ROR2 RPS6KA2 SLK SMG1 STK17A STK31 STK36 STYK1 TBCK TEK TNK1 TTN TXK TYK2 ULK1 ULK3 ULK4 WNK1

Column: srep14736-s2.xls-LP63-kss_id
Caption: Supplementary Table 3
Genes (56): ALK ATM AURKB AXL BRDT BUB1B CDK11A CDKL1 DAPK1 DDR2 DYRK3 EIF2AK3 EIF2AK4 FRK GRK4 GUCY2C GUCY2D IRAK1 IRAK2 IRAK3 LRRK2 MAP3K1 MAP3K4 MAP3K7 MARK3 MAST2 MAST4 MERTK MINK1 MKNK2 MOS MST1R MYLK MYLK3 MYO3A MYO3B NEK11 PKD2 PKN3 RET ROCK2 ROR1 ROR2 RPS6KA1 SLK SMG1 STK17A STYK1 TBCK TEK TNK1 TXK TYK2 ULK1 ULK3 ULK4
